Paper: PMC10353941
Source: Rummagene, which extracts columns of genes from supplementary tables. Genes are given as human symbols even where the study used another organism, and not in the table's order.

Column: 41591_2023_2397_MOESM3_ESM.xlsx-Supplementary_Table_1-List_of_hematopoietic_genes_and_variants_queried
Caption: Health Study (CHS), which are two cohorts within the Trans-omics for Precision Medicine (TOPMed) project**1**  Supplementary Tables 1–17
Genes (72): ASXL1, ASXL2, BCOR, BCORL1, BRAF, BRCC3, CBL, CBLB, CEBPA, CREBBP, CTCF, CUX1, DNMT3A, EED, EP300, ETNK1, ETV6, EZH2, FLT3, GATA1, GATA2, GATA3, GNA13, GNAS, GNB1, IDH1, IDH2, IKZF1, IKZF2, IKZF3, JAK1, JAK2, JAK3, KDM6A, KIT, KMT2A, KRAS, LUC7L2, MPL, NF1, NPM1, NRAS, NXF1, PDS5B, PHF6, PHIP, PPM1D, PRPF8, PTEN, PTPN11, RAD21, RUNX1, SETBP1, SETD2, SETDB1, SF3B1, SMC1A, SMC3, SRCAP, SRSF2, STAG1, STAG2, SUZ12, TET2, TP53, U2AF1, U2AF2, WT1, YLPM1, ZBTB33, ZNF318, ZRSR2

Column: 41591_2023_2397_MOESM3_ESM.xlsx-Supplementary_Table_12-Risk_of_AD_by_mutated_gene
Caption: Health Study (CHS), which are two cohorts within the Trans-omics for Precision Medicine (TOPMed) project**1**  Supplementary Tables 1–17
Genes (35): ASXL1, ASXL2, BCOR, BCORL1, BRCC3, CBL, CREBBP, DNMT3A, ETNK1, GNAS, GNB1, IDH1, IDH2, JAK2, KDM6A, KRAS, MPL, NF1, NRAS, NXF1, PHIP, PPM1D, PRPF8, RAD21, SF3B1, SMC3, SRCAP, SRSF2, TET2, TP53, U2AF1, YLPM1, ZBTB33, ZNF318, ZRSR2

Column: 41591_2023_2397_MOESM3_ESM.xlsx-Supplementary_Table_13-Unnamed_5
Caption: Health Study (CHS), which are two cohorts within the Trans-omics for Precision Medicine (TOPMed) project**1**  Supplementary Tables 1–17
Genes (13): ASXL1, BCORL1, CBL, DNMT3A, GATA3, NF1, NXF1, PRPF8, SETBP1, SRSF2, TET2, TP53, ZBTB33
